Paper: PMC11406102
Gene lists read by software from the paper's tables and supplementary files (Rummagene). Names were converted to human gene symbols, whatever the organism studied; row order is not kept.

Column: mmc5.xlsx-Supplementary_Table_2-Supplementary_Table_2_The_gene_list_of_RCD-related_genes
Genes (737): AATF, ABL1, ACAA2, ACKR3, ACVR1, ACVR1B, ADORA1, ADORA2A, AEN, AGT, AGTR2, AIFM1, AIFM3, AKT1, AKT2, AKT3, ANKH, ANXA1, ANXA6, APAF1, APP, AR, ARHGEF2, ARL6IP5, ARMC10, ARRB2, ASAH2, ATAD5, ATF2, ATF3, ATF4, ATM, ATP2A1, ATP2A3, ATP5IF1, AVP, AVPR1A, BAD, BAG3, BAG5, BAG6, BAK1, BAX, BBC3, BCAP31, BCL10, BCL2, BCL2A1, BCL2L1, BCL2L10, BCL2L11, BCL2L12, BCL2L14, BCL2L2, BCL3, BCLAF1, BDKRB2, BDNF, BECN1, BEX3, BGN, BID, BIK, BIRC2, BIRC3, BIRC6, BLOC1S2, BMF, BMI1, BMP2, BMP4, BMP5, BMPR1B, BNIP3, BNIP3L, BOK, BRCA1, BRCA2, BRSK2, BTG2, BTG3, BTK, C8orf44-SGK3, CAAP1, CAPN1, CAPN2, CASP1, CASP10, CASP12, CASP2, CASP3, CASP4, CASP5, CASP6, CASP7, CASP8, CASP8AP2, CASP9, CAV1, CCAR2, CCNA1, CCND1, CCND2, CD14, CD2, CD24, CD27, CD28, CD38, CD3E, CD44, CD5, CD69, CD70, CD74, CDC25B, CDIP1, CDK2, CDKN1A, CDKN1B, CDKN2D, CEBPB, CFLAR, CHAC1, CHCHD10, CHEK2, CHP1, CHP2, CHUK, CIB1, CIDEB, CLU, COA8, COL2A1, CRADD, CREB3, CREB3L1, CREBBP, CRIP1, CSF2, CSF2RB, CSNK2A1, CSNK2A2, CTH, CTNNA1, CTNNB1, CTSC, CTSH, CTSK, CTSL, CTSS, CTSV, CTTN, CUL1, CUL2, CUL3, CUL4A, CUL5, CX3CL1, CX3CR1, CXCL12, CYCS, CYLD, CYP1B1, DAB2IP, DAP, DAP3, DAPK1, DAPK2, DAPK3, DAPL1, DAXX, DBH, DCN, DDIAS, DDIT3, DDIT4, DDX3X, DDX47, DDX5, DEDD, DEDD2, DELE1, DEPTOR, DFFA, DFFB, DIABLO, DIDO1, DNAJA1, DNAJC10, DNAJC3, DNM1L, DPF2, DPYD, DYRK2, E2F1, E2F2, EBP, EDA2R, EEF1E1, EGR3, EIF2AK3, EIF5A, ELL3, EMP1, ENDOD1, ENDOG, ENO1, ENO2, EP300, EPHA2, EPO, ERBB2, ERBB3, ERCC6, EREG, ERN1, ERN2, ERO1A, ERP29, ETF1, EXOG, EYA1, EYA2, EYA3, EYA4, F2, F2R, FADD, FAF1, FAIM, FAIM2, FAM162A, FAS, FASLG, FASTK, FBH1, FBXW7, FDXR, FEM1B, FEZ1, FGA, FGB, FGF10, FGFR1, FGFR3, FGG, FHIT, FIGNL1, FIS1, FLCN, FNIP2, FSTL1, FXN, FZD9, G0S2, GABARAP, GADD45A, GADD45B, GATA1, GATA4, GCH1, GCLC, GCLM, GDNF, GFRAL, GGCT, GHITM, GNA15, GNAI2, GNAI3, GPER1, GPX1, GPX3, GPX4, GRINA, GSDME, GSK3A, GSK3B, GSKIP, GSN, GSR, GSTM1, GSTP1, GUCY2D, GZMB, H1-0, HDAC1, HELLS, HERPUD1, HGF, HIC1, HIF1A, HINT1, HIP1, HIP1R, HIPK1, HIPK2, HMGB2, HMOX1, HNRNPK, HRAS, HRK, HSPA1A, HSPA1B, HSPB1, HTRA2, HTT, HYAL2, HYOU1, ICAM1, IER3, IFI16, IFI27, IFI27L1, IFI27L2, IFI6, IFITM3, IFNB1, IFNG, IFNGR1, IGF1, IGF2R, IGFBP6, IKBKB, IKBKE, IKBKG, IL12A, IL18, IL19, IL1A, IL1B, IL1R1, IL1RAP, IL2, IL20RA, IL3, IL33, IL3RA, IL4, IL6, IL6R, IL7, IL9, ING2, ING5, INHBA, INHBB, INS, IRAK1, IRAK2, IRAK3, IRAK4, IRF1, ISG20, ITGA6, ITGAM, ITGAV, ITM2C, ITPR1, ITPRIP, IVNS1ABP, JAK2, JMY, JUN, KDM1A, KITLG, KRT18, KRT8, LCK, LEF1, LGALS12, LGALS3, LMNA, LRRK2, LTB, LTBR, LUM, MADD, MAEL, MAGEA3, MAGED1, MAL, MAP2K5, MAP3K14, MAP3K5, MAPK7, MAPK8, MAPK8IP1, MAPK8IP2, MAPK9, MARCHF7, MAZ, MCL1, MDM2, MEIS3, MELK, METTL21C, MFF, MGMT, MIF, MKNK2, MLH1, MLLT11, MMP2, MMP9, MNT, MOAP1, MPV17L, MSH2, MSH6, MSX1, MUC1, MUL1, MYBBP1A, MYC, MYD88, NACC2, NANOS3, NBN, NCK1, NCK2, NDUFA13, NDUFS3, NEDD9, NEFH, NF1, NFATC4, NFE2L2, NFKB1, NFKBIA, NFKBIZ, NGF, NGFR, NHERF1, NKX3-1, NLE1, NME5, NMT1, NOC2L, NOG, NOL3, NONO, NOS3, NOX1, NR4A2, NRP1, NTRK1, NUPR1, OPA1, P2RX4, P2RX7, P4HB, PAK1, PAK2, PAK5, PARK7, PARL, PARP1, PARP2, PAWR, PCGF2, PDCD10, PDCD4, PDCD5, PDCD6, PDE3A, PDGFRB, PDIA3, PDK1, PDK2, PDPK1, PDX1, PEA15, PELI3, PERP, PF4, PHIP, PHLDA3, PIAS4, PIDD1, PIH1D1, PIK3CA, PIK3CB, PIK3CD, PIK3CG, PIK3R1, PIK3R2, PIK3R3, PIK3R5, PINK1, PLA2G6, PLAGL2, PLAT, PLAUR, PLCB2, PLEKHF1, PLPPR4, PLSCR3, PMAIP1, PML, POLB, POU4F1, POU4F2, PPARD, PPIA, PPIF, PPM1F, PPP1CA, PPP1R13B, PPP1R15A, PPP2R1A, PPP2R1B, PPP2R5B, PPP3CA, PPP3CB, PPP3CC, PPP3R1, PPP3R2, PPT1, PRDX2, PRELID1, PRF1, PRKACA, PRKACB, PRKACG, PRKAR1A, PRKAR1B, PRKAR2A, PRKAR2B, PRKCA, PRKCD, PRKDC, PRKN, PRKRA, PRKX, PRODH, PSEN1, PSEN2, PSMD10, PSME3, PTEN, PTGIS, PTGS2, PTH, PTK2, PTPMT1, PTPN1, PTPN2, PTPRC, PTTG1IP, PYCARD, QARS1, QRICH1, RACK1, RAD9A, RAF1, RARA, RB1, RB1CC1, RBCK1, RELA, RET, RETSAT, RFFL, RHOB, RHOT1, RHOT2, RIPK1, RIPK3, RNASEL, RNF183, RNF186, RNF34, RNF41, ROCK1, RPL11, RPL26, RPS27L, RPS3, RPS6KB1, RPS7, RRM2B, RRN3, RRP8, RTKN2, RTL10, S100A8, S100A9, SAT1, SATB1, SC5D, SCG2, SCN2A, SCRT2, SELENOK, SELENOS, SENP1, SEPTIN4, SERINC3, SERPINE1, SFN, SFPQ, SFRP1, SFRP2, SGK3, SGMS1, SGPL1, SGPP1, SH3RF1, SHH, SHISA5, SIAH1, SIAH2, SIRT1, SIVA1, SKIL, SLC20A1, SLC25A31, SLC25A4, SLC25A5, SLC25A6, SLC35F6, SLFN12, SMAD3, SMAD7, SNAI1, SNAI2, SNW1, SOD1, SOD2, SORT1, SP100, SPI1, SPTAN1, SQSTM1, SRC, SRPX, SST, SSTR3, STK11, STK24, STK25, STK3, STK4, STRADB, STX4, STYXL1, SYVN1, TAF9, TAF9B, TAP1, TCF7L2, TERT, TFPT, TGFB1, TGFB2, TGFBR1, TGFBR3, THBS1, TICAM1, TIFAB, TIMM50, TIMP1, TIMP2, TIMP3, TLR3, TM2D1, TMBIM1, TMBIM6, TMC8, TMEM102, TMEM109, TMEM117, TMEM14A, TMEM161A, TNF, TNFAIP3, TNFRSF10A, TNFRSF10B, TNFRSF10C, TNFRSF10D, TNFRSF12A, TNFRSF1A, TNFRSF1B, TNFRSF25, TNFSF10, TNFSF12, TOP2A, TOPORS, TP53, TP53BP2, TP63, TP73, TPD52L1, TPT1, TRADD, TRAF1, TRAF2, TRAF7, TRAP1, TREM2, TRIAP1, TRIB3, TRIM32, TRIM39, TSPO, TXNDC12, TXNIP, TYROBP, UBB, UBE4B, UBQLN1, UMOD, UNC5B, URI1, USP15, USP28, USP47, VDAC2, VNN1, WEE1, WFS1, WNT4, WWOX, XBP1, XIAP, YAP1, YBX3, ZC3HC1, ZDHHC3, ZMYND11, ZNF205, ZNF385A, ZNF385B, ZNF622, ZSWIM2

Column: mmc5.xlsx-Supplementary_Table_2-Unnamed_1
Genes (605): ABL1, ABL2, ACER2, ADRA1A, ADRB2, AKT1, AMBRA1, APOL1, ARL13B, ARNT, ARSA, ARSB, ATF4, ATF6, ATG10, ATG101, ATG12, ATG13, ATG14, ATG16L1, ATG16L2, ATG2A, ATG2B, ATG3, ATG4A, ATG4B, ATG4C, ATG4D, ATG5, ATG7, ATG9A, ATG9B, ATIC, ATM, ATP13A2, ATP6V0A1, ATP6V0A2, ATP6V0B, ATP6V0C, ATP6V0D1, ATP6V0D2, ATP6V0E1, ATP6V0E2, ATP6V1A, ATP6V1B1, ATP6V1B2, ATP6V1C1, ATP6V1C2, ATP6V1D, ATP6V1E1, ATP6V1E2, ATP6V1G1, ATP6V1G2, ATP6V1H, BAD, BAG1, BAG3, BAK1, BAX, BCL2, BCL2L1, BCL2L11, BECN1, BECN2, BID, BIRC5, BIRC6, BMF, BNIP1, BNIP3, BNIP3L, BOK, C9orf72, CALCOCO2, CAMKK2, CANX, CAPN1, CAPN10, CAPN2, CAPNS1, CASP1, CASP3, CASP4, CASP8, CCL2, CCNY, CCR2, CD46, CDK16, CDK5, CDK5R1, CDKN1A, CDKN1B, CDKN2A, CERS1, CETN1, CFLAR, CFTR, CHMP2A, CHMP2B, CHMP3, CHMP4A, CHMP4B, CHMP4C, CHMP6, CHMP7, CISD1, CISD2, CLEC16A, CLN3, CPTP, CRYBA1, CSNK2A1, CSNK2A2, CSNK2B, CTSA, CTSB, CTSD, CTSL, CTTN, CX3CL1, CXCR4, DAP, DAPK1, DAPK2, DAPK3, DAPL1, DCAF12, DCN, DDIT3, DEPDC5, DEPP1, DHRSX, DIRAS3, DLC1, DNAJB1, DNAJB9, DNM1L, DRAM1, DRAM2, DYNC1H1, DYNC1I1, DYNC1I2, DYNC1LI1, DYNC1LI2, DYNLL1, DYNLL2, EDEM1, EEF1A1, EEF1A2, EEF2, EEF2K, EGFR, EHMT2, EIF2AK2, EIF2AK3, EIF2S1, EIF4E, EIF4EBP1, EIF4G1, EIF4G2, EIF4G3, ELAPOR1, ENDOG, EP300, EPAS1, EPM2A, ERBB2, ERCC4, ERN1, ERO1A, EXOC1, EXOC4, EXOC7, EXOC8, FADD, FAS, FBXL2, FBXO7, FBXW7, FEZ1, FEZ2, FKBP1A, FKBP1B, FKBP8, FLCN, FOS, FOXK1, FOXK2, FOXO1, FOXO3, FUNDC1, FYCO1, FZD5, GAA, GABARAP, GABARAPL1, GABARAPL2, GAPDH, GATA4, GBA1, GFAP, GNAI3, GOLGA2, GOPC, GPR137, GPR137B, GPSM1, GRID1, GRID2, GSK3A, GSK3B, HAX1, HBB, HDAC1, HDAC6, HERC1, HGF, HGS, HIF1A, HMGB1, HMOX1, HSF1, HSP90AA1, HSP90AB1, HSPA5, HSPA8, HSPB1, HSPB8, HTR2B, HTRA2, HTT, IFI16, IFNA1, IFNA10, IFNA13, IFNA14, IFNA16, IFNA17, IFNA2, IFNA21, IFNA4, IFNA5, IFNA6, IFNA7, IFNA8, IFNB1, IFNG, IFT88, IKBKB, IKBKE, IKBKG, IL10, IL10RA, IL24, IL4, INS, IRGM, ITGA3, ITGA6, ITGB1, ITGB4, ITPR1, KAT5, KAT8, KDM4A, KDR, KEAP1, KIF25, KIF5B, KLHL22, KLHL24, LACRT, LAMP1, LAMP2, LAMP3, LAMTOR1, LAMTOR2, LAMTOR3, LAMTOR4, LAMTOR5, LARP1, LEP, LEPR, LRRK2, LRSAM1, LZTS1, MAGEA3, MAGEA6, MAP1LC3A, MAP1LC3B, MAP1LC3C, MAP2K7, MAP3K7, MAPK1, MAPK15, MAPK3, MAPK8, MAPK8IP1, MAPK9, MAPT, MBTPS2, MCL1, MEFV, MET, MFN1, MFN2, MFSD8, MID2, MLST8, MOAP1, MT3, MTCL1, MTCL2, MTCL3, MTDH, MTERF3, MTM1, MTMR14, MTMR3, MTMR4, MTMR8, MTMR9, MTOR, MVB12A, MVB12B, MYC, NAF1, NAMPT, NBR1, NCKAP1, NEDD4, NFE2L2, NFKB1, NKX2-3, NLRC4, NLRP6, NOD1, NOD2, NPC1, NPRL2, NPRL3, NRBP2, NRG1, NRG2, NRG3, NUPR1, OPTN, ORMDL3, OSBPL7, P4HB, PAFAH1B2, PARK7, PARL, PARP1, PCNT, PEA15, PELP1, PEX14, PEX3, PEX5, PGAM5, PHF23, PIK3C2A, PIK3C3, PIK3CA, PIK3CB, PIK3R2, PIK3R4, PIM2, PINK1, PIP4K2A, PIP4K2B, PIP4K2C, PLEKHF1, PLIN2, PLIN3, PLK2, PLK3, POLDIP2, PPP1R15A, PRKAA1, PRKAA2, PRKAB1, PRKAB2, PRKACA, PRKAG1, PRKAG2, PRKAG3, PRKAR1A, PRKCD, PRKCQ, PRKD1, PRKN, PSAP, PTEN, PTK6, PTPN22, PYCARD, QSOX1, RAB11A, RAB1A, RAB24, RAB33B, RAB39B, RAB3GAP1, RAB3GAP2, RAB5A, RAB7A, RAB8A, RAC1, RACK1, RAF1, RALB, RASIP1, RB1, RB1CC1, RELA, RFPL1, RFPL2, RFPL3, RFPL4A, RFPL4AL1, RGS19, RHEB, RIPK2, RMC1, RNASE1, RNF152, RNF31, RNF41, RNF5, ROCK1, RPS27A, RPS6KB1, RPTOR, RRAGA, RRAGB, RRAGC, RRAGD, RUBCN, RUFY4, SAR1A, SCFD1, SCOC, SEC22B, SERPINA1, SESN1, SESN2, SESN3, SH3BP4, SH3GLB1, SIRT1, SIRT2, SLC25A4, SLC25A5, SLC38A9, SLC7A5, SMCR8, SNCA, SNRNP70, SNX18, SNX30, SNX32, SNX4, SNX5, SNX6, SNX7, SPHK1, SPNS1, SPTLC1, SPTLC2, SQSTM1, SRC, SREBF1, SREBF2, ST13, STAT3, STING1, STK11, SUPT20H, SUPT5H, SVIP, TAB2, TAB3, TBC1D14, TBC1D25, TBK1, TECPR1, TFEB, TICAM1, TIGAR, TLK2, TLR9, TM9SF1, TMEM39A, TMEM59, TMEM74, TNFSF10, TOM1, TOMM20, TOMM22, TOMM40, TOMM5, TOMM6, TOMM7, TOMM70, TP53, TP53INP1, TP53INP2, TP63, TP73, TPCN1, TPCN2, TREM2, TRIB3, TRIM13, TRIM21, TRIM22, TRIM32, TRIM34, TRIM38, TRIM5, TRIM58, TRIM6, TRIM65, TRIM68, TRIM8, TSC1, TSC2, TSG101, TSPO, TUBA1A, TUBA1B, TUBA1C, TUBA3C, TUBA3D, TUBA3E, TUBA4A, TUBA4B, TUBA8, TUBAL3, TUBB1, TUBB2A, TUBB2B, TUBB3, TUBB4A, TUBB4B, TUBB6, TUBB8, TUBB8B, TUSC1, UBA52, UBAP1, UBB, UBC, UBE2N, UBE2V1, UBQLN1, UBQLN2, UBQLN4, UCHL1, UFL1, ULK1, ULK2, ULK3, USP10, USP13, USP30, USP33, USP36, UVRAG, VAMP3, VAMP7, VCP, VDAC1, VEGFA, VHL, VIM, VMP1, VPS13C, VPS13D, VPS26A, VPS26B, VPS28, VPS29, VPS35, VPS37A, VPS37B, VPS37C, VPS37D, WAC, WASHC1, WDFY3, WDR24, WDR41, WDR45, WDR45B, WDR6, WIPI1, WIPI2, ZC3H12A, ZFYVE1, ZKSCAN3, ZMPSTE24

Column: mmc5.xlsx-Supplementary_Table_2-Unnamed_2
Genes (7): CA9, CHUK, IKBKB, IKBKG, NFKB1, NFKBIA, RELA

Column: mmc5.xlsx-Supplementary_Table_2-Unnamed_3
Genes (27): ATP7A, ATP7B, CDK5RAP1, CDKN2A, CISD1, DLAT, DLD, DNA2, ELP3, ETFDH, FDX1, GLRX5, GLS, HSPA1A, HSPA1B, ISCA2, LIAS, LIPT1, MTF1, NTHL1, PDHA1, PDHB, POLD1, POLE, PPAT, RTEL1, SLC31A1

Column: mmc5.xlsx-Supplementary_Table_2-Unnamed_4
Genes (12): ATG5, ATG7, BECN1, CDC42, CDH1, CTNNA1, CYBB, MYH14, RHOA, RNF146, RUBCN, UVRAG

Column: mmc5.xlsx-Supplementary_Table_2-Unnamed_5
Genes (486): ABCC1, ABCC5, ABHD12, ACADSB, ACO1, ACOT1, ACSF2, ACSL1, ACSL3, ACSL4, ACVR1B, ADAM23, ADAMTS13, ADIPOQ, AEBP2, AGPAT3, AGPS, AHCY, AIFM2, AKR1C1, AKR1C2, AKR1C3, AKT1S1, ALB, ALDH3A2, ALOX12, ALOX12B, ALOX15, ALOX15B, ALOX5, ALOXE3, AMN, ANGPTL7, ANO6, AQP3, AQP5, AQP8, AR, ARF6, ARRDC3, ASAH2, ASNS, ATF2, ATF3, ATF4, ATG13, ATG16L1, ATG3, ATG4D, ATG5, ATG7, ATM, ATP5MC3, ATP6V1G2, AURKA, BACH1, BAP1, BCAT2, BECN1, BEX1, BID, BMAL1, BNIP3, BRD2, BRD3, BRD4, BRD7, BRDT, BRPF1, CA9, CAMKK2, CAPG, CARS1, CAV1, CBR1, CBS, CCDC6, CD44, CD82, CDC25A, CDCA3, CDH1, CDKN1A, CDKN2A, CDO1, CEBPG, CFL1, CGAS, CHAC1, CHMP1A, CHMP5, CHMP6, CHP1, CIRBP, CISD1, CISD2, CISD3, CLTRN, COPZ1, COX4I2, CP, CPEB1, CREB1, CREB3, CREB5, CS, CTSB, CXCL2, CYB5R1, CYBB, CYGB, CYP4F8, DAZAP1, DCAF7, DDIT3, DDIT4, DDR2, DECR1, DHODH, DLD, DNAJB6, DPEP1, DPP4, DRD4, DRD5, DUOX1, DUOX2, DUSP1, ECH1, EGFR, EGLN2, EGR1, EIF2AK4, EIF2S1, ELAVL1, ELOVL5, EMC2, ENO3, ENPP2, EPAS1, ETV4, EZH2, FABP4, FADS1, FADS2, FANCD2, FAR1, FBXW7, FGF21, FH, FLT3, FNDC5, FOXO4, FTH1, FTL, FTMT, FURIN, FXN, FZD7, G6PD, GABARAPL1, GABARAPL2, GABPB1, GALNT14, GCH1, GCLC, GDF15, GJA1, GLRX5, GLS2, GOT1, GPAT4, GPT2, GPX2, GPX4, GRIA3, GSK3B, GSTM1, GSTZ1, HAMP, HBA1, HCAR1, HDDC3, HELLS, HERPUD1, HIC1, HIF1A, HILPDA, HMGB1, HMOX1, HNF4A, HRAS, HSD17B11, HSF1, HSPA5, HSPB1, IDH1, IDH2, IDO1, IFNA1, IFNA10, IFNA13, IFNA14, IFNA16, IFNA17, IFNA2, IFNA21, IFNA4, IFNA5, IFNA6, IFNA7, IFNA8, IFNG, IL1B, IL33, IL6, INTS2, IREB2, ISCU, JDP2, JUN, KDM3B, KDM4A, KDM5A, KDM5C, KDM6B, KEAP1, KIF20A, KLF2, KLHDC3, KLHL24, KMT2D, KRAS, LAMP2, LCE2C, LCN2, LGMN, LIFR, LIG3, LONP1, LPCAT3, LPIN1, LRRFIP1, LURAP1L, LYRM1, MAFG, MAP1LC3A, MAP3K11, MAP3K14, MAP3K5, MAPK1, MAPK14, MAPK3, MAPK8, MAPK9, MAPKAP1, MARCHF5, MDM2, MDM4, MEF2C, METTL14, MFN2, MGST1, MIB1, MIB2, MICU1, MIOX, MLLT1, MLST8, MMD, MMP13, MPC1, MS4A15, MT1G, MT3, MTCH1, MTDH, MTF1, MTOR, MUC1, MYB, MYCN, NCF2, NCOA3, NCOA4, NDRG1, NEDD4, NEDD4L, NF2, NFE2L2, NFS1, NGB, NNMT, NOS2, NOX1, NOX3, NOX4, NOX5, NQO1, NR1D1, NR1D2, NR4A1, NR5A2, NRAS, NT5DC2, NUPR1, OSBPL9, OTUB1, OXSR1, P4HB, PANX1, PANX2, PAQR3, PARK7, PARP1, PARP10, PARP11, PARP12, PARP14, PARP15, PARP16, PARP2, PARP3, PARP4, PARP6, PARP8, PARP9, PCK2, PDK4, PDSS2, PEBP1, PEDS1, PEX10, PEX12, PEX2, PEX3, PEX6, PGD, PGRMC1, PHF21A, PHKG2, PIEZO1, PIK3CA, PIR, PLA2G6, PLIN2, PLIN4, PML, POM121L12, POR, PPARA, PPARD, PPARG, PPP1R13L, PRDX1, PRDX6, PRKAA1, PRKAA2, PRKCA, PROK2, PROM2, PRR5, PSAT1, PTEN, PTGS2, PTPN18, PTPN6, QSOX1, RARRES2, RB1, RBMS1, RELA, RGS4, RICTOR, RIPK1, RPL8, RPTOR, RRM2, SAT1, SCD, SCP2, SELENOS, SENP1, SESN2, SETD1B, SIAH2, SIRT1, SIRT2, SIRT3, SIRT6, SLC11A2, SLC16A1, SLC1A4, SLC1A5, SLC25A28, SLC2A1, SLC2A12, SLC2A14, SLC2A3, SLC2A6, SLC2A8, SLC38A1, SLC39A14, SLC39A7, SLC3A2, SLC40A1, SLC7A11, SLC7A5, SMAD7, SMG9, SMPD1, SNCA, SNX4, SNX5, SOCS1, SOX2, SP1, SQSTM1, SRC, SREBF1, SREBF2, SRSF9, SRXN1, STAT3, STEAP3, STING1, STK11, STMN1, SUV39H1, TAFAZZIN, TBK1, TERT, TF, TFAM, TFAP2A, TFAP2C, TFR2, TFRC, TGFB1, TGFBR1, TIMM9, TIMP1, TLR4, TMBIM4, TMSB4X, TMSB4Y, TNFAIP3, TOR2A, TP53, TP63, TRIB2, TRIB3, TRIM21, TRIM26, TRIM46, TSC1, TSC22D3, TTPA, TUBE1, TXN, TXNIP, TXNRD1, TYRO3, UBC, ULK1, ULK2, USP11, USP35, USP7, VCP, VDAC2, VDR, VEGFA, VLDLR, WIPI1, WIPI2, WWTR1, XBP1, YAP1, YTHDC2, YWHAE, YY1AP1, ZEB1, ZFP36, ZFP69B, ZNF419

Column: mmc5.xlsx-Supplementary_Table_2-Unnamed_6
Genes (219): ABCA2, ABCB9, ACP2, ACP5, ADGRE2, AGA, AP1B1, AP1G1, AP1M1, AP1M2, AP1S1, AP1S2, AP1S3, AP3B1, AP3B2, AP3D1, AP3M1, AP3M2, AP3S1, AP3S2, AP4B1, AP4E1, AP4M1, AP4S1, ARF1, ARL8B, ARSA, ARSB, ARSG, ASAH1, ATP10B, ATP13A2, ATP6AP1, ATP6V0A1, ATP6V0A2, ATP6V0A4, ATP6V0B, ATP6V0C, ATP6V0D1, ATP6V0D2, ATP6V1H, BLK, BLOC1S1, BLOC1S2, BORCS5, BORCS6, BTK, CBL, CD164, CD300A, CD63, CD68, CD84, CHGA, CLN3, CLN5, CLNK, CLTA, CLTB, CLTC, CLTCL1, CLU, CPLX2, CTNS, CTSA, CTSB, CTSC, CTSD, CTSE, CTSF, CTSG, CTSH, CTSK, CTSL, CTSO, CTSS, CTSV, CTSW, CTSZ, DEF8, DNASE2, DNASE2B, ENTPD4, FER, FERRY3, FES, FGR, FLCN, FOXF1, FTH1, FTL, FUCA1, GAA, GAB2, GALC, GALNS, GATA2, GBA1, GCC2, GGA1, GGA2, GGA3, GLA, GLB1, GM2A, GNPTAB, GNPTG, GNS, GUSB, HDAC6, HEXA, HEXB, HGS, HGSNAT, HMOX1, HPS6, HSPA8, HYAL1, IDS, IDUA, IGF2R, IL13, IL13RA2, IL4, IL4R, KIF1B, KIT, KXD1, LAMP1, LAMP2, LAMP3, LAMTOR1, LAPTM4A, LAPTM4B, LAPTM5, LAT, LAT2, LGALS9, LGMN, LIPA, LRRK2, LYN, M6PR, MAN2B1, MANBA, MAP1LC3A, MAP6, MCOLN1, MFSD8, MILR1, MRGPRX2, MT3, MYH9, NAGA, NAGLU, NAGPA, NAPSA, NCOA4, NDEL1, NEDD4, NEU1, NPC1, NPC2, NR4A3, PDPK1, PIK3C3, PIK3CD, PIK3CG, PIP4K2A, PIP4K2B, PIP4P1, PLA2G15, PLA2G3, PLEKHM1, PLEKHM2, PPT1, PPT2, PSAP, PSAPL1, PTGDR, PTGDS, RAB34, RAB3A, RAB7A, RAC2, RUBCNL, S100A13, SCARB2, SGSH, SLC11A1, SLC11A2, SLC17A5, SMPD1, SNAP23, SNAPIN, SNX16, SNX4, SORL1, SORT1, SPAG9, SPHK2, SQSTM1, STXBP1, STXBP2, SUMF1, SYK, SYTL4, TCIRG1, TFEB, TMEM106B, TPP1, TSLIG3A, UNC13D, VAMP7, VAMP8, VPS33A, VPS33B, VPS4A, ZFYVE16

Column: mmc5.xlsx-Supplementary_Table_2-Unnamed_7
Genes (119): ADPRS, ALK, ALKBH7, APP, ARHGEF2, ASAH1, ATG9A, ATG9B, ATRX, AXL, BACH2, BAX, BCL2, BCL2L11, BIRC2, BIRC3, BNIP3, BOK, BRAF, CASP6, CASP8, CAV1, CD40, CDC37, CDKN2A, CFLAR, CXCL8, CYLD, DIABLO, DNM1L, DNMT1, EGFR, EIF2AK2, FADD, FAS, FASLG, FLT3, FZD9, GATA3, GSDME, HAT1, HDAC9, HEBP2, HMGB1, HSP90AA1, HSPA4, ID1, IDH1, IDH2, IFNA1, IFNB1, IFNG, IPMK, IPPK, IRF3, ITPK1, KLF9, LEF1, MAP3K5, MAP3K7, MAPK8, MLKL, MPG, MT-CO2, MT3, MYC, MYCN, NFKB1, NINJ1, NLRP3, NLRP6, NOL3, NUPR1, OLFM4, OTULIN, PANX1, PELI1, PGAM5, PLK1, PPIF, PYGL, RBCK1, RIGI, RIPK1, RIPK3, RNF31, SIRT1, SIRT2, SIRT3, SLC25A4, SLC39A7, SLC6A13, SLC6A6, SPATA2, SQSTM1, STAT3, STUB1, TARDBP, TERT, TLR3, TLR4, TMEM123, TNF, TNFRSF1A, TNFRSF1B, TNFRSF21, TNFSF10, TP53, TRADD, TRAF2, TRIM11, TRPM7, TSC1, TSPO, TYRO3, UCN, USP22, YBX3, ZBP1

Column: mmc5.xlsx-Supplementary_Table_2-Unnamed_8
Genes (7): CAMP, ELANE, MIA, MMP1, MPO, PADI4, SLC8A1

Column: mmc5.xlsx-Supplementary_Table_2-Unnamed_10
Genes (6): ADPRS, AIFM1, HSPA1A, MIF, OGG1, RNF146

Column: mmc5.xlsx-Supplementary_Table_2-Unnamed_11
Genes (145): AGER, AIM2, AKT1, ALK, ANO6, ANXA2, APIP, APOL1, ATF6, BAK1, BAX, BCL2, BECN1, BIRC2, BIRC3, BNIP3, BST2, BTK, CAMP, CAPN1, CASP1, CASP3, CASP4, CASP5, CASP6, CASP8, CASP9, CD14, CD274, CEBPB, CHI3L1, CHMP2A, CHMP2B, CHMP3, CHMP4A, CHMP4B, CHMP4C, CHMP6, CHMP7, CLEC5A, CPTP, CTSG, CXCL8, CYCS, DDX3X, DHX9, EEF2K, EGFR, ELANE, ELAVL1, FADD, FGF21, FOXO3, GBP1, GBP5, GJA1, GLMN, GPER1, GPX4, GSDMA, GSDMB, GSDMC, GSDMD, GSDME, GSTO1, GZMA, GZMB, HDAC6, HMGB1, IFI16, IL13, IL13RA2, IL18, IL1A, IL1B, IL1RN, IL32, IL36B, IL36G, IL6, IRF1, IRF2, IRF3, IRGM, JUN, LRPPRC, LY96, LYST, MALT1, MDM2, MEFV, MKI67, MRE11, MST1, NAIP, NEK7, NFKB1, NLRC4, NLRP1, NLRP13, NLRP2, NLRP3, NLRP6, NLRP7, NLRP9, NOD1, NOD2, NOS1, NOS2, NR1H2, ORMDL3, P2RX7, PANX1, PARP1, PECAM1, PJVK, PLCG1, POP1, PRDM1, PRF1, PRKACA, PRTN3, PYCARD, PYDC2, RIPK3, SCAF11, SERPINB1, SIRT1, SQSTM1, STAT3, STING1, STK4, TET2, TFAM, TIRAP, TLR2, TNF, TP53, TP63, TREM2, TUBB6, TXNIP, UBE2D2, VIM, ZBP1

Column: mmc5.xlsx-Supplementary_Table_4-Supplementary_Table_4_The_dysregulated_RCD_genes_in_HR_HER2-_breast_cancer_in_TCGA_cohort
Genes (329): ACAA2, ACKR3, ACO1, ACSL1, ACSL4, ADIPOQ, ADORA1, ADRA1A, ADRB2, AIFM2, AKR1C1, AKR1C2, AKR1C3, AKT3, ALB, ALK, ALOX15B, AMN, ANGPTL7, ANXA1, AP1M2, AP1S3, AP3B2, AQP5, ARRDC3, ATF3, ATP2A3, ATP6AP1, ATP6V0B, ATP6V0D2, AURKA, AVPR1A, BACH2, BBC3, BCL2L10, BDNF, BEX1, BGN, BIK, BIRC5, BMP2, BMP5, BMPR1B, BRCA2, CAMP, CASP12, CAV1, CCL2, CDC25A, CDCA3, CDK5, CDK5R1, CDKN2A, CDO1, CFTR, CHGA, CHI3L1, CHP2, CLEC5A, CLTCL1, CLU, COL2A1, CP, CPEB1, CREB3L1, CREB5, CRIP1, CTSD, CTSG, CX3CL1, CXCL12, CXCL2, CXCR4, CYGB, DAB2IP, DAPK2, DAPL1, DCN, DDIAS, DDR2, DEPP1, DIRAS3, DLC1, DNA2, DPEP1, DPP4, DUOX2, DUSP1, DYNC1I1, E2F1, E2F2, EEF1A2, EGFR, EGR1, EGR3, ELANE, EMP1, ENPP2, EPAS1, EPHA2, EPO, ERBB3, EREG, ERN2, EYA1, EYA2, EZH2, F2, F2R, FABP4, FANCD2, FEZ1, FGB, FGF10, FGFR1, FGFR3, FGG, FLT3, FOS, FOXO1, FOXO4, FTMT, FZD5, FZD7, FZD9, G0S2, GABARAPL1, GATA3, GATA4, GBP5, GDF15, GFAP, GFRAL, GGCT, GPER1, GPX2, GPX3, GRIA3, GRID2, GSDMB, GSN, GSTP1, HBA1, HBB, HELLS, HRK, HSD17B11, HSPB1, HSPB8, HYAL1, ID1, IFI6, IGF1, IGFBP6, IL12A, IL13, IL19, IL1R1, IL20RA, IL24, IL33, IL6, IL6R, INHBA, INHBB, JUN, KIF20A, KIF25, KIT, KLF2, KLF9, KRT18, KRT8, LACRT, LAMTOR2, LCN2, LEF1, LEP, LEPR, LGALS12, LIFR, LPIN1, LUM, MAL, MAP1LC3C, MAP6, MAPK15, MAPK8IP2, MELK, MET, MIA, MKI67, MMD, MMP1, MMP13, MMP9, MPO, MRGPRX2, MS4A15, MTCL1, MTCL3, MUC1, MYB, MYC, NEDD9, NFKBIZ, NGB, NGFR, NHERF1, NLRP1, NLRP13, NOD2, NOG, NOS1, NOX4, NR4A1, NR4A3, NR5A2, NRG1, NRG2, NRG3, OLFM4, PADI4, PAK5, PARP1, PARP9, PDK4, PECAM1, PELI1, PF4, PIK3R1, PJVK, PLAUR, PLEKHF1, PLIN2, PLIN4, PLK1, PMAIP1, PPARA, PPARG, PPM1F, PPP1R15A, PPP2R1B, PRKAG3, PRKAR2B, PRKCA, PRKD1, PRKN, PROK2, PSAPL1, PSAT1, PTGDR, PTGDS, PTGIS, PTGS2, PTK6, PYCARD, RAB3A, RARRES2, RASIP1, RET, RETSAT, RGS4, RNASE1, RNF183, RNF186, RRAGD, RRM2, RTKN2, RUFY4, S100A8, S100A9, SATB1, SCG2, SCN2A, SERPINE1, SFRP1, SFRP2, SIAH2, SLC11A1, SLC20A1, SLC2A1, SLC2A12, SLC7A11, SLC7A5, SNCA, SOD2, SRPX, STMN1, STXBP1, STXBP2, TCF7L2, TERT, TF, TFAP2A, TFR2, TGFBR3, TIMP1, TLR4, TMBIM1, TMEM74, TNFRSF10D, TNFRSF21, TOP2A, TP53INP1, TP63, TRIB3, TRIM11, TRIM46, TRIM58, TRIM68, TTPA, TUBA1C, TUBA3D, TUBA3E, TUBA4B, TUBB2A, TUBB2B, TUBB3, TUBB6, TUBB8, TXNIP, TYRO3, UMOD, UNC5B, VIM, VLDLR, YBX3, ZFP36

Column: mmc5.xlsx-Supplementary_Table_5-Supplementary_Table_5_The_dysregulated_RCD_genes_in_HR_HER2-_breast_cancer_in_GSE70947_cohort
Genes (203): ACAA2, ACO1, ACOT1, ACP5, ACSL1, ADIPOQ, ADRB2, AIFM2, AKR1C1, AKR1C3, ALDH3A2, ALOX5, ANGPTL7, ANXA1, ANXA6, AP1M2, ASNS, AURKA, AVP, AVPR1A, BGN, BIK, BIRC5, BMP2, BMP4, BMP5, BMPR1B, BNIP3L, BOK, CAV1, CD24, CD27, CD5, CDCA3, CDH1, CDO1, CHCHD10, CHMP4C, COX4I2, CREB5, CRIP1, CTSG, CX3CL1, CXCL12, CXCL2, CXCR4, DAPK2, DDR2, DLC1, DUSP1, E2F1, E2F2, ECH1, EEF1A2, EGFR, EGR1, EMP1, ENPP2, EPAS1, ERBB2, ERBB3, ETFDH, EYA4, EZH2, FABP4, FEZ1, FGFR3, FLT3, FNIP2, FOS, FOXO1, FZD5, FZD9, G0S2, GABARAPL1, GATA3, GDF15, GPT2, GPX3, GPX4, HAMP, HBB, HEBP2, HELLS, HIC1, HYAL1, ID1, IER3, IFI6, IGF1, IGFBP6, IL18, IL20RA, IL33, IL6, INHBA, INHBB, KIF20A, KIF25, KLF9, KRT18, KRT8, LAMP3, LEF1, LEP, LEPR, LGALS12, LIFR, LTB, MAP1LC3C, MAPK8IP2, MELK, MET, MGST1, MIF, MKI67, MLLT11, MMD, MMP1, MMP13, MMP9, MS4A15, MSX1, MUC1, MYB, NEK7, NHERF1, NLRP2, NOD2, NRG2, ORMDL3, PDK4, PECAM1, PEX10, PF4, PHLDA3, PINK1, PIR, PLEKHF1, PLIN2, PLIN4, PMAIP1, PPARG, PPP1R13L, PPP2R1B, PRKAR2B, PRKD1, PROK2, PROM2, PRR5, PTGIS, PTGS2, PTK6, PYCARD, PYGL, RARRES2, RET, RETSAT, RNASE1, RRAGD, RRM2, S100A13, SERPINA1, SERPINE1, SFN, SFRP1, SLC20A1, SLC2A1, SLC38A1, SLC7A11, SLC7A5, SNX7, SRPX, STXBP1, STXBP2, TF, TFAP2A, TFAP2C, TGFBR3, TIMP1, TLR4, TMBIM1, TNFRSF12A, TNFRSF21, TOP2A, TRAF7, TREM2, TRIB3, TTPA, TUBA8, TUBB2A, TUBB3, TUBB6, TXNIP, TYRO3, UCHL1, UNC5B, VAMP8, VDR, VLDLR, VMP1, XBP1, ZFP36

Column: mmc5.xlsx-Supplementary_Table_6-Supplementary_Table_6_6_critical_RCD_genes_used_to_construct_CDScore_and_their_respective_coefficients
Genes (6): CXCL2, IGFBP6, LEF1, SFRP1, SLC7A11, STXBP1
